Source: Rummagene, which extracts columns of genes from supplementary tables. Genes are given as human symbols even where the study used another organism, and not in the table's order.

Genes (70): PSMD6 PSG3 PSMD8 PSMD7 PRSS12 PSMC3IP PSG9 PRSS23 PRSS1 PRRT1 PSMD9 PSMA5 PSG11 PSMB10 PSMB3 PSMD4 PSEN1 PRSS27 PRTFDC1 TMPRSS15 PSD2 PSEN2 PSMB1 PRRT3 PSMA7 PSG8 PSMB9 PSMC2 PSD3 PSMD13 PSAP PSMD2 PRSS22 PSMA2 PRSS2 PRSS21 PSG4 PSENEN PSMC4 PSMD11 PRRG2 PRRG4 PRSS16 PSKH1 PSMB6 PSMB2 PSMC3 PRRG1 PSMD12 PSCA PSMD1 PRSS3 PSMD3 PSAT1 PSMB11 PRRT2 PRY2 PSAPL1 PSMD5 PSMB5 PSMA1 PRX PSMA6 PSMD14 PRR7 PRRX2 PRTN3 PRSS33 PSMC5 PSMB8
Column: 813067.f1.pdf-112-PRR5

Genes (68): PTPDC1 PSMG1 PTK7 PTP4A3 PSMF1 PSORS1C2 PTCD1 PSTK PTPMT1 PTH2R PSPN PTGIR PSPC1 PSME3 PTPN12 PTPN13 PTGFRN PTPN6 PTPN21 PTH1R PTPRA PTOV1 PTMA PTGER2 PSORS1C1 PTN PTPRC PTPN3 PTCD2 PTPRCAP PTK6 PTGES2 PTGFR PTGR2 PTMS PTH2 HACD1 PTPN1 PTBP2 PTEN PTAFR PTK2B PSTPIP1 PSME4 PTPRD PTCRA PTPN7 PTGER4 PTHLH PTGDS PTCHD1 PTGES PTCH2 PTP4A2 PTDSS2 PTPN18 PTGER1 PTGER3 PTH PTDSS1 PTPN14 PTPN11 PTBP1 PTER PSMG2 PTPN23 PSME2 PTGIS
Column: 813067.f1.pdf-113-PSME1

Genes (64): PWP1 PYCARD PXN PTPRR PUS10 PYGL R3HDM2 QPCTL PXK NECTIN2 PTPRZ1 NECTIN1 QTRT2 PTX3 PVRIG QKI PTPRM PURG PUS7L PTPRS PWP2 PTPRG PTPRJ PTTG1 PTS QRSL1 PURA PTPRF PUSL1 QDPR NECTIN3 PUS1 RAB10 R3HDM1 PYGM PVR PTPRT PYCR3 PUM1 PZP PYDC1 QPCT QTRT1 PYCR2 PUF60 PTPRK PUS3 PYCR1 PTPRN2 PURB QRICH1 PTRH2 QSOX1 QPRT PTPRH PUM2 PVALB PYGB PTPRN PYROXD1 QSER1 PTTG2 CAVIN1 PXMP4
Column: 813067.f1.pdf-114-PTPRE

Genes (66): RAB27B RAB11FIP4 RAB43 RAB13 RAB40C RAB1A RAB3A RAB4B RAB11FIP2 RAB5A RAD23B IFT27 RAD50 RAB3IP RAB32 RAB5C RAB3C RAD21L1 RAB28 RAB14 RAB17 RAB23 RABEPK RAB7A RAB1B RAB42 RAB3IL1 RABL3 RABGGTB RAD23A RAB38 RAB33A RABGAP1 RAD51B RAB7B RAB29 RAB25 RAB5B RAB35 RABEP1 RAB34 RAD51 RAB21 RAB3B RAC2 RABGAP1L RABIF IFT22 RAB30 RABAC1 RAB3GAP2 RAB9B RAB40A RAB8B RAB33B RAC3 RAD21 RAC1 RABGGTA RAD18 RABEP2 RAD17 RAB27A RAD1 RAB26 RAB11B
Column: 813067.f1.pdf-115-RAB11A

Genes (67): RASGEF1C RAG1 RALGDS RASSF4 RASGRP4 RAPGEF1 RASSF2 RAD54L RANGRF RALYL RANBP3 RALBP1 RANBP17 RAD54L2 RAPGEF5 RAP2A RAPH1 RAMP1 RAI1 RASA2 RANBP6 RAPGEF4 RASD2 RALA RASAL3 RASSF1 RARRES1 RANBP1 RASGRP1 PLAAT4 RANBP9 RASL10B RASGRP3 RASIP1 RARRES2 RASGRF1 RASSF5 RASSF7 RANGAP1 RASA3 RAD54B RAD9A RASAL1 RALY RASA1 RASAL2 RASGRP2 RANBP2 RAI2 RAD51D RASL11A RAD52 RAF1 RAPGEF6 RAMP3 RASSF6 RALGPS2 RARS1 RALB RAP2B RAPSN RAPGEF2 RASA4 RASL12 RASL11B RASGEF1B RALGPS1
Column: 813067.f1.pdf-116-RAD51L3

Genes (68): RCBTB1 RCCD1 RBBP6 RBM28 RBM22 RBM3 RAX2 RBPJL RCAN2 RDH11 RCC2 RBM39 RDH5 RBM5 RBM15 RBBP7 RBM18 RCAN3 RBAK RBBP8 RBM4B RDH8 RBP4 RBM25 NELFE RCBTB2 RBM6 RBM10 RBM19 RBX1 RBM15B RBM46 RBCK1 RCN3 RCSD1 RBM23 ESRP1 RBMS3 RBM26 RCOR2 RDH14 RBM11 RBBP4 RBM45 RCOR1 RBBP9 RBPMS RBKS RBMX RCOR3 RBM24 RCE1 RBM12 RBM38 RCN1 RBPJ SCAF8 RBMS1 RBM42 RBM47 RCAN1 RBM41 RCN2 RBM14 RBM17 ESRP2 RBM33 RDH13
Column: 813067.f1.pdf-117-RASSF8

Genes (67): RFXANK RFX2 RGS13 RETN RFC5 TRMT10A RERG RGS2 RGP1 TRMT10B REG4 RFX3 REG1B RGL3 REEP5 RGR RFFL RFPL4A REL REEP6 COP1 RET RERGL RFXAP RFX1 RFX7 RELL2 REP15 REPS1 RFNG RFC3 RELB RETNLB RECQL4 RGPD5 RGS14 ARHGEF28 RGMA REPS2 RFC2 REV3L RETSAT REEP1 RELA RECK TRMT10C REEP4 RGN RELT RGS12 RGMB RGL2 REN REG1A RGL1 RGS18 RGS19 RGS16 REV1 RER1 RGL4 RFK RFT1 RFC1 REXO2 RENBP RGS1
Column: 813067.f1.pdf-118-REC8

Genes (71): RIOK3 RLN1 RLF RGS22 RIN2 RING1 RIPK1 RGS5 RHBDL3 RIN1 RIBC1 ARHGAP32 RIC8B RHOBTB3 RHOH RHD RMI1 RILP RHBDD3 RIPK4 RGS3 RHBDL1 RHOB RNASE1 RHBDD1 RIMS2 RIT2 RHOXF2 RIC3 RHBDF1 RHO RGS9 RLN3 RICTOR RHBDD2 RHOC RHOBTB2 RIC8A RIN3 RHCG RIPK2 RHBDF2 RNASE2 RHOXF2B RHOBTB1 RHPN2 CLVS1 RHOV RIPK3 RNASE4 RIOK2 RHOG RHOF RHOT1 CLVS2 RHAG RHPN1 RNASE6 RHBDL2 RMND5B RNASE13 RGS6 RIT1 RHOD RLN2 RHBG RIPPLY2 RMND1 RILPL1 RNASE7 RHOT2
Column: 813067.f1.pdf-119-RGS20

Genes (72): RNASEH2B RNF114 RNF44 RNFT2 RNASET2 RNASEH2A RNF26 RNF5 RNF130 RNMT RNF216 RNF186 ROBO3 RNF8 RNF17 RNF103 RNF32 RNF7 RNF133 RNF40 RND1 RNF11 RNF14 ROPN1 RNF41 OBI1 RNF217 RNF111 RNF170 ROGDI RNH1 RNF181 PTBP3 RNF19B RNF123 RNF166 RNF31 RNASEL RNF175 RNF151 RNF220 RNF185 ARK2C RNF4 DROSHA RNF135 RNF167 RNF180 ROBO2 RNF144B RNF208 RP1 RNPS1 RNF183 RNF149 RNASEH1 RNF6 RNASE9 RNPEPL1 RNPEP ROM1 RND2 RNF25 ROPN1L ROR1 RNF34 RNF43 RNF115 RNF126 RNF20 ROBO4 ROCK1
Column: 813067.f1.pdf-120-RNASE8

Genes (60): RPL27A RPL4 RPL13A RPL28 RPAP1 RPL27 RPS15 RPAIN RPL9 RPL15 RPL18A RPAP3 RPL8 RPL10A RPP40 RPL34 RPN1 RPS12 RPRD1A RPA2 RPL24 RPP38 RPL26 DPCD RPP21 RPL36A RPL26L1 RPP25 RPL6 RPL21 RPL36AL RP1L1 RPL37 RPS13 RPA4 RPL18 RPL12 RPL13 RPL35A RPL22 RPL7 RPL39L RPGR RP2 RPN2 RPL3L RPL31 RPLP0 RPS14 RPL3 RPL10L RPP14 RPL17 RPA1 RPL23 RPL5 RPL32 RPL14 RPRD1B RP9
Column: 813067.f1.pdf-121-RP11-216L13_5

Genes (70): RPS6KC1 CNOT9 RRM1 SNX29 RPS4Y2 RTP3 RRAS RSAD2 RREB1 RRAGA RTN4IP1 RTN4RL2 RPS6KB2 RUFY1 RPS27A RPS2 RPS27L RSPH1 RPS3A RTN4R RPUSD3 RUFY2 RRAGB RPS7 RSF1 RTN4 RSBN1 RPS29 RPS28 RTCA RPS6KB1 DDI2 RTF1 RPS6KA4 RPS6KA2 RPS4X RRP7A RPS19 RRN3 RTN4RL1 RPS6KA5 RRM2 RPS4Y1 RPSA RPUSD1 RSPO2 RSPH3 RRAS2 RTBDN RRS1 RTN2 RPS5 RRBP1 RSRC2 RUNDC1 RSU1 RPS9 RRP1 RPS6KA6 RPS25 RPS6KL1 RTKN2 RPS24 RRP1B RPS6KA1 RRAGD RTTN RRP9 RPUSD4 RUFY3
Column: 813067.f1.pdf-122-RPS15A

Genes (68): S1PR1 S100Z SNTN SAP130 S100A2 SAA4 RWDD1 SAA2 S100B S100A12 SAMD4B SASH1 SAMD13 S100A11 SAC3D1 SAR1A S1PR5 SAP30 RWDD2A PPP6R1 S100A10 SAFB SARDH SAMM50 SAG SAAL1 S100A13 S1PR4 S1PR2 RWDD2B S100A9 SACS S100A3 SARS2 S100A14 SACM1L RYR1 SAMD8 S100G SART1 SAMD10 RWDD4 SAP30L SAT1 RWDD3 SAMHD1 S100PBP SAT2 SAGE1 SAMD4A S100A1 SAP30BP RYR3 SAMD14 RYK RUSC1 RYBP SAMSN1 SATB1 S100A8 S100P SAMD3 RUNDC3B SART3 RUVBL2 SAA1 SAE1 RXFP2
Column: 813067.f1.pdf-123-RUNDC3A

Genes (67): SCAP SBF1 SCRT1 SCO1 SCPEP1 SDC1 SCAMP3 SCNN1G SBSN SCN1B SCN7A SCEL SBDS SBNO2 SCARA5 SBF2 SCG5 SCGB2A2 SCARF2 SCO2 SCG3 SCML4 SCNN1A SCT SC5D SCCPDH SCN9A SCARB2 SCMH1 SCAMP4 SCGB1D2 SCAND1 SCRIB SCN3A SBK1 SCRN1 SCN10A SCD5 SCNN1B SCARF1 SCGB3A2 GORAB SCAPER SCGB1A1 SCLT1 SCN5A SCN4B SCFD1 SCARB1 SCAMP5 SCNN1D SCN4A SCRG1 SCUBE2 SCAMP1 SCN8A SCGB3A1 SCN2B SCRN3 SCAMP2 SCML1 SAV1 MSMO1 SCHIP1 SCYL1 P3H4 SCYL3
Column: 813067.f1.pdf-124-SATB1

Genes (74): SDF4 SEC23IP CWC27 SEC11C SEH1L SDCCAG8 SDHA SELL SEMA6A SEMA3B SEMA4D SEC62 SDS SDSL SDR16C5 SDF2L1 SDHC SEPHS1 SECTM1 SEC61A1 SELP SEC16B SELENOT SDC3 SEMA3C SELENON SEC31A SEMA6C SELENOI SELENBP1 SEC22C SEC61B SEC24C SEC23B SENP5 SDCBP2 SEMA3E SEC16A SDCBP SEMA3A SELENOP SEC14L2 SEMA6B SELENOK SEC31B ENTR1 SEC63 SEC14L5 SDHB SEC14L1 SDF2 SEC22A SELENOS SDK2 SEMA5B SENP6 SENP7 SEMA7A SEC24B SEMA5A SECISBP2 SELPLG SENP8 SEPSECS SEMA3D SEL1L NEMF SEMA3F SENP3 SDR9C7 SENP2 SEMA4F SENP1 SEPHS2
Column: 813067.f1.pdf-125-SDC2

Genes (65): SEZ6L SERTAD2 SERPINB8 MSRB1 SERINC2 SERPINA7 SERPINB13 SETDB1 SF3B6 SERINC3 SERPINB5 SERPINA3 SERPINB1 SFI1 SUGP1 SETD2 SERPINB3 SETD1A SETD5 SERF2 SERPIND1 SERPINF1 SETX SERP1 SEZ6 SERBP1 SERPINB12 SESN3 SERPINA6 SERPINE3 SERTAD4 SETBP1 SETDB2 SF3A2 SF3B3 SFMBT1 SF3B5 SERPINH1 SERPINA11 SERGEF SERTAD3 SERINC1 SFN SERF1B SERPINI1 SERPINB4 SF1 SERP2 SERPINA4 SERPINB9 SESN1 SERPINA10 SERPINC1 SF3B2 SF3A1 SESTD1 SERPINB6 SETD3 SERPINI2 SF3B1 SERPINA5 SF3B4 SETMAR SERPINB10 SERPINF2
Column: 813067.f1.pdf-126-SEPT3

Genes (71): SGPP1 SH3GLB1 PNISR SH3BP1 SH3KBP1 SGCG SH3BGRL2 SH3BGRL SGTB SH3YL1 SGPP2 SFSWAP ARHGEF26 SH3BP2 SGSM3 SGSM2 SGCA SFT2D2 SRSF8 SFXN4 SH3BP5L SH2D3C SH2D2A SRSF3 SH3TC1 SH3D19 SFTPA2 SFXN1 SRSF11 SRSF1 SRSF4 SH3GL1 SHANK3 SHARPIN SREK1 SRSF7 SFRP2 AKAP17A SGK2 SGTA SUGP2 SFTA2 SH3PXD2B SH3PXD2A SFRP1 SFRP4 SRSF5 SGPL1 SCAF11 SH3RF2 SH3GL3 POMK SREK1IP1 CLASRP SGSH SFTPA1 SH2B3 SH3BP4 SGIP1 SGMS1 SGMS2 SH3GLB2 SRSF6 SHANK2 SH2D3A SGCD SH3BGRL3 SGCB SH2D4A SH3BP5 SGCE
Column: 813067.f1.pdf-127-SFPQ

Genes (73): SLAMF6 SLA SLC10A3 SHROOM2 SHISA4 SLC12A2 SLC13A2 SHQ1 SIRPA SLBP SIGLEC12 SIRT4 SIRPG MTREX SKAP1 SIGMAR1 SLC12A8 SLC12A5 PMEL SIRT1 SHH SHPRH SIN3A SLC12A4 SLC10A4 SIL1 SIRT7 SIX1 SIPA1L2 SIRT2 SKIC2 SHMT2 SHOC2 SIAH2 SIPA1 SHROOM1 SLC13A5 SIGLEC11 SLC12A6 SIRPB2 SKP1 SKP2 SIX2 SLC13A4 SLAIN1 SIGLEC5 SLC12A9 SLAMF7 SLC12A7 SIN3B SIGLEC1 SIDT1 SHROOM3 SIGLEC9 SIRT5 SKI SHMT1 SHBG SLAMF1 SHPK SIGLEC10 SIPA1L1 SIRT6 SIGIRR SIM1 SIGLEC8 SHISA5 SIGLEC7 SIAE SHKBP1 SLAMF8 SLA2 SIT1
Column: 813067.f1.pdf-128-SHB

Genes (72): SLC1A1 SLC20A2 SLC25A26 SLC17A2 SLC25A11 SLC17A5 SLC23A1 SLC24A4 SLC17A8 SLC1A4 SLC25A28 SLC15A4 SLC1A2 SLC20A1 SLC25A14 SLC25A21 SLC25A19 SLC17A4 SLC23A3 SLC25A23 SLC1A3 SLC22A15 SLC16A8 SLC25A3 SLC25A17 SLC24A1 SLC67A1 SLC22A17 SLC22A1 SLC22A16 SLC22A5 SLC25A12 SLC18A3 SLC25A15 SLC19A2 SLC25A32 SLC22A6 SLC16A6 SLC25A1 SLC22A10 SLC22A23 SLC25A10 SLC1A5 SLC8B1 SLC22A9 SLC1A7 SLC23A2 SLC16A1 SLC25A24 SLC25A29 SLC16A11 SLC22A14 SLC22A13 SLC25A27 SLC16A9 SLC25A18 SLC25A25 SLC22A4 SLC19A1 SLC15A3 SLC17A7 SLC16A7 SLC25A20 SLC25A22 SLC16A10 SLC17A3 SLC15A1 SLC22A12 SLC25A2 SLC16A5 SLC22A25 SLC25A16
Column: 813067.f1.pdf-129-SLC14A1

Genes (69): SLC26A1 SLC27A3 SLC27A6 SLC36A1 SLC30A8 SLC2A7 SLC34A3 SLC30A6 SLC25A40 SLC31A2 SLC30A1 SLC30A2 SLC35C1 SLC25A36 SLC30A5 SLC37A3 SLC37A2 SLC2A4RG SLC26A4 SLC37A1 SLC30A3 SLC25A5 SLC26A6 SLC25A35 SLC2A6 SLC29A2 SLC35A4 SLC2A5 SLC2A9 SLC34A2 SLC36A2 SLC35A3 SLC30A4 SLC2A11 SLC35B2 SLC25A37 SLC2A12 SLC29A4 SLC30A9 SLC35B1 SLC35H1 SLC26A5 SLC25A6 SLC35F5 SLC35D2 SLC2A3 SLC34A1 SLC30A10 SLC2A8 SLC35E1 SLC25A43 SLC27A4 SLC35E4 SLC26A3 SLC26A11 SLC25A44 SLC25A46 SLC30A7 SLC35A1 SLC35A2 SLC35D1 SLC2A13 SLC35F2 SLC29A3 SLC27A2 SLC25A39 SLC27A1 SLC31A1 SLC26A2
Column: 813067.f1.pdf-130-SLC25A33

Genes (73): SLC6A17 SLC5A5 SLC5A6 SLC44A3 SLC39A4 SLC39A12 SLC38A6 SLC5A10 SLC6A18 SLC38A8 SLC39A7 SLC39A9 SLC6A19 SLC6A7 SLC43A2 SLC6A15 SLC39A6 SLC7A4 SLC38A2 SLC6A4 SLC5A2 SLC9A1 SLC44A1 SLC6A5 SLC39A11 SLC39A10 SLC40A1 SLC41A1 SLC5A7 SLC8A1 SLC7A8 SLC4A11 SLC45A2 SLC44A4 SLC7A13 SLC3A2 SLC7A11 SLC38A9 SLC44A2 SLC5A8 SLC4A1 SLC7A14 SLC43A3 SLC39A1 SLC39A3 SLC5A1 SLC9A2 SLC39A14 SLC6A6 SLC7A9 SLC38A3 SLC9A4 SLC38A7 SLC6A12 SLC38A4 SLC38A11 SLC4A2 NHERF1 SLC4A7 SLC46A1 SLC4A8 SLC41A2 SLC38A5 SLC6A8 SLC6A9 SLC38A1 SLC4A1AP SLC4A9 SLC5A3 SLC47A1 SLC7A7 SLC6A3 SLC47A2
Column: 813067.f1.pdf-131-SLC37A4

Genes (67): SMARCA1 SMPDL3B SLMAP SLU7 SMC1B SMC3 PRELID3A SLCO4A1 SMYD1 SMOX SMC1A SMARCAD1 SMO SMARCC2 SLITRK2 SMPDL3A SLCO2A1 SMARCC1 SMS SLC9A7 SNAPC1 SNAPC2 SLFN5 SLIT3 MIEF2 MIEF1 SMC5 PRELID3B SNAP29 SLIT2 SLITRK6 SLITRK1 SLITRK3 SLPI SLC9A8 SLFN11 SMARCB1 SMC4 SLFNL1 SMPD3 SMCHD1 SLITRK4 SLN SMN2 SMARCD3 SMR3A SMG1 SMARCA2 SMARCA5 SMTNL1 SMG5 SMN1 SLK SMARCA4 SMYD5 SLCO2B1 PPP4R3B SMTN SMARCE1 SMG6 SMR3B SLCO1C1 SMARCD2 SLTM SMCR8 SLC9A9 SLURP1
Column: 813067.f1.pdf-132-SLC9A6

Genes (72): SNTB2 SOCS1 SNUPN SNX16 SORD SNRPD2 SOD2 SOCS3 SNRPF SNRNP200 SNIP1 SP100 SND1 SNTG2 SNCA SNX27 SORBS3 SOHLH2 SOD3 SOSTDC1 SNRPB SNX3 SNX13 SNX8 SNX17 SORL1 SNF8 ARHGAP33 SOBP SNTB1 SOCS6 SNX9 SNX11 SNAPC4 SP140 SOAT2 SNCAIP SOS2 SNX1 SNN SPA17 SNX24 SON SORCS2 SNX7 SOS1 SNRPA SNX12 SNRNP48 SNX22 SNRK SNX33 SNRNP25 SNX25 SNX2 SORBS1 SNTA1 SOCS2 SNPH SP140L SNX14 SOCS5 SOST SORCS1 SNRNP70 SNRNP27 SNX19 SORBS2 SNRPG SNX4 SNW1 SNRPC
Column: 813067.f1.pdf-133-SNAPC3

Genes (72): SPATA18 SPC25 SPOP SPINK6 SPAG8 SPCS3 SPP2 SPNS3 SPAG7 SPART SPRR2E SPACA5 SPCS2 SPAG4 SPATA2 SPRR4 SPOCK1 SPAG17 SPNS1 SPRR1A SPINK7 SPARCL1 SPATA7 SPG21 SPEN SPANXB1 SPON1 SPOCK2 SPATA3 SPP1 AFG2B SPR SPON2 SPIRE2 SPRR3 SPANXC SPOCK3 SPINT2 SPINK1 SPINK5 SPANXA1 SPRED1 SPAG9 EPPIN SPHK1 SPATA17 SPEG SPPL2B SPACA3 SPEF2 SPATA6 SPATA9 SPRYD3 CBY2 SPG11 SPIN2A SPOPL SPINT3 SPAG6 SPINT1 SPATA1 SPINK4 SPRY3 SPEF1 SPATA4 SPN SPHK2 SPOCD1 SPESP1 SPIN2B SPCS1 SPINK13
Column: 813067.f1.pdf-134-SPACA1

Genes (73): SRD5A1 ST3GAL1 SRGAP1 SSH1 SRPK2 U2SURP SS18L2 ST6GAL1 SSTR3 SSX2IP SSH3 SRRM2 SPTBN2 SSBP3 SSNA1 ITPRID2 SQSTM1 SRD5A3 ST3GAL6 SSBP2 SPTB SPTBN4 SSBP4 SRPRB ST3GAL2 ST14 SSTR1 SSTR2 ST3GAL5 SRSF12 SRP54 SSR4 SRM ST6GALNAC2 SSX5 ST3GAL4 SSPN SQLE SRP14 SRA1 SPSB3 SPTBN5 SST SSX1 SSX7 SRPK3 SPTLC3 SPTA1 ST6GAL2 SS18L1 SRI SRGAP2 SRBD1 SRPK1 SSX3 SRPRA SSR3 SPTBN1 SPSB4 SSTR5 SRP68 SRP19 SRR SRGAP3 SRP9 SSRP1 SRPX SS18 SSU72 SPTAN1 SRGN ST6GALNAC1 SSR2
Column: 813067.f1.pdf-135-SPSB1

Genes (66): STX16 STC2 STK31 STARD13 STK11 STAC STMN4 STAB1 STRN3 STIP1 STK32B STAU1 STRADB STK10 STK17A STRBP STK24 STK33 ST6GALNAC6 STRN4 STX12 STARD3 STX5 STX11 STAC3 STIM2 STOML2 STAC2 STK3 STEAP2 STK32C STUB1 STK36 ST8SIA3 STAP1 STK40 STRC STAP2 STARD8 STARD4 STX4 STMN1 STIM1 STRA6 ST8SIA1 STON2 STEAP4 STARD10 STX6 STK39 STOX1 STOX2 STOML1 STX10 ST8SIA5 ST6GALNAC5 STAB2 STC1 STAMBP ST8SIA4 STAG1 STRAP STAU2 STK17B STK25 STOM
Column: 813067.f1.pdf-136-ST6GALNAC4

Genes (71): SYNE1 SYCN SYN3 SULF1 SYN1 SUCNR1 SUMF1 SUPT6H SYNGR2 SULT1C2 SYT13 SYNJ2 SUCLG2 SUOX SYNGR3 KMT5C SULT6B1 SULT1B1 SYT3 SYPL1 STYXL1 SYNJ2BP SUGT1 SYCP2 STXBP4 SYP SULF2 SUCLA2 SV2B STXBP5 SULT2B1 SYT17 STYX SUPT7L SYT1 SUSD3 SULT2A1 SYN2 SV2A SYNPO2L SUCLG1 SUMO1 SUMF2 STXBP3 SULT1A4 SYDE2 SYK SURF6 SYCE1 SYF2 STXBP2 SWAP70 SYNM STX7 SUPT16H SYNC SURF4 SUV39H1 SUSD2 SYT11 SYNGR4 SURF1 SYNGR1 SUPT5H SYT12 SUV39H2 SUMO3 SYNPO STXBP1 KMT5B SUB1
Column: 813067.f1.pdf-137-STX7

Genes (73): TAF9B TARS1 TARS2 TALDO1 TAS2R45 TAF1A SYT8 SYTL5 TAAR1 TACC1 TAS2R14 TAGAP TAAR8 TAS2R40 TACC3 TAGLN2 TAPBP TAOK2 TANC2 TATDN1 TAS2R19 SYTL4 TAF1 SYTL2 TACR2 TAF7 TAS1R2 TARP TACR3 TACR1 TAC1 TANK SYVN1 TASP1 TAS2R60 TAF1L TARDBP TAS2R20 TAF6 TAC3 TAF9 TAS2R4 TATDN2 SYTL3 TAF4B TAS2R1 TAGLN SYT5 TAF10 TACC2 TAF1D TAPT1 TAF1B TAGLN3 TAF4 TAS2R9 TAAR6 TAS2R13 SYT9 TAS1R1 TAS2R38 TAF6L TADA1 TAS2R43 TARBP1 TAS2R8 SYT6 TAPBPL TAS1R3 TAP1 TAS2R10 TAS2R16 TAS2R31
Column: 813067.f1.pdf-138-SYT4

Genes (68): TCEAL8 TBC1D9B TBC1D9 TBC1D14 TCEAL2 TBXA2R TCEA3 TCN1 TC2N TBC1D7 TBX22 TBL1Y TCHP TCTN2 TCHH TBCEL TBP TBL2 TBC1D17 TBCB TBX3 TBC1D15 TCN2 TBC1D2B TCL1A TBL3 TBC1D8B TCEAL5 TBKBP1 TBC1D19 TCOF1 TBC1D1 TBXAS1 TCP11L2 TBL1X TBX6 FYRD1 TBC1D22A TBX18 TBC1D12 ELOA TCEA2 TCEAL1 TBC1D23 TCTA TBX21 TBX1 TCTN1 TCEAL4 TCAP TCTN3 TBC1D22B TCERG1 TBC1D3 TBC1D10B TBCD TBK1 TBX2 TBX15 TBC1D10A TBC1D20 TBC1D8 TBC1D16 TAX1BP3 TBC1D21 TBX19 TCP10L TCIRG1
Column: 813067.f1.pdf-139-TAX1BP1

Genes (67): TERF2IP TESK2 TERF1 THAP10 TESC TEX28 TEX10 TEX261 TECTA TEKT5 TFF2 TNS2 TEK TDRD3 TES TGFBR1 TGDS TGFB1 TEX2 TEAD4 TFPT TGS1 TEKT2 TH TERF2 THAP7 TGIF1 TEP1 THBS4 TGM7 TFF1 TDRD7 TGFB1I1 TERT TEAD2 THBS2 TGFA TELO2 TGM5 TGFB2 TESK1 CRIPTO TEX15 TEKT4 SPMAP2 TEX264 TECTB TGM3 TEKT1 TDRD1 TGFBR2 TF TFF3 TGFBRAP1 TFPI TDO2 TDRKH TGFB3 TFPI2 TGFBI TFR2 THBS3 TEX11 TGM1 TGM2 THAP1 NELFCD
Column: 813067.f1.pdf-140-TDG

Genes (70): TLK1 TLR1 TKT THOC5 TIMM22 TLN2 NSA2 THSD4 TIGIT TIMM9 THUMPD2 TIE1 TICAM1 TINF2 TJP3 TLR8 THYN1 TLR2 TLE1 TIGD4 TLR7 TIA1 TM2D1 TIMM8A THOC6 TLN1 TLCD1 TIAL1 TLL2 THOC7 TIGD5 TLR9 TLE4 TJP2 TIGD3 TLE6 TIPARP THOC1 THUMPD1 TIGD6 THOC2 TLR5 TIGD7 THY1 TIAM2 TJP1 TIMP4 TKTL1 THG1L TK1 TIMP3 TIMELESS THRSP TKTL2 TLX3 THNSL2 ALYREF TIPRL TLX1 THSD1 TLR3 THNSL1 THOP1 TIMD4 TINAGL1 TIMM44 TJAP1 TIGD2 TIMM17B TIMM8B
Column: 813067.f1.pdf-141-THEM2

Genes (74): TMEM144 TMEFF1 TMEM161B TMEM168 TMEM138 TMEM14A TMED3 TM4SF5 TMED5 TMEM151A TMBIM4 TMEM163 TM2D3 TMBIM1 TMC2 TMED1 TMED2 TMEM109 TM9SF4 TMEM107 TMEM116 TMC8 TMEM139 TM7SF2 TMEM14B TMEM135 TMEM101 EMC3 TMEM108 TMEM123 TMCO5A TMEM140 TMEM120A TM6SF2 TMBIM6 TMEM121 TMEM127 TMCO4 TMEM106B TMC3 TMEM117 TMC5 TMCC1 TM7SF3 TMEM125 TMCC3 ARHGAP42 IGFLR1 TMEM147 TM9SF1 TMEM128 TMEM161A TMEFF2 TMC6 TMEM106A TMEM158 TMEM167A TMEM115 TM4SF20 TLCD5 TM4SF4 TMEM102 SLC9D1 TMCC2 TMEM150A TMEM156 TMEM14C TMED9 TMEM106C TMCO1 TMEM134 TMEM11 LDAF1 TMEM170A
Column: 813067.f1.pdf-142-TM2D2

Genes (70): TMEM176A TMEM176B VMA12 TMEM62 TMEM47 TMEM50B SLC35G1 SLC35G2 TMEM38A TMEM219 TMEM185B TMEM208 TMEM38B TMEM80 TMEM54 CEMIP2 TMEM41A TMEM88 TMEM45B TMEM52 TMEM204 TMEM18 TMEM205 TMEM35A TMEM33 SARAF RXYLT1 TMEM174 TMEM200A TMEM81 TMEM63A CLTRN VMP1 TMEM175 TMEM74 PGAP6 TMEM216 DRAM2 SLC68A1 TMEM222 TMEM59L TMEM70 TMEM184C TMEM39A TMEM67 TMEM25 TMEM69 TMEM63B PACC1 TMEM86B TMEM87A TMEM178A TMEM40 EMC4 AGMO TMEM44 CDC50A TMEM53 TMEM184B TMEM220 TMEM39B PIP4P1 MACO1 TMEM59 TMEM37 TMEM26 TMEM214 TMEM203 TMEM185A TMEM87B
Column: 813067.f1.pdf-143-TMEM173

Genes (71): TMPRSS7 TNFRSF10B TNFRSF18 TNF TMIGD2 TNFAIP8 TIPE1 TMUB2 TNKS TNFAIP1 TMPO TNFSF13 TNFRSF12A TNFSF15 TMSB10 TNFSF8 TMTC4 TNNT1 TNFSF12 TMSB4Y TNFRSF8 TMEM98 TMTC1 TMIE TMTC3 TNFRSF11A TNFAIP2 TMOD2 TMUB1 TNFRSF21 TNNT3 EMC6 TMPRSS3 TNIP3 TMLHE TMF1 TNC TNFRSF13C TMPRSS6 TNP2 TNFRSF4 TNFSF13B TNK2 TNFRSF11B TNFSF9 TNFSF11 TNFRSF10D CNOT12 TNFRSF17 TMPRSS11E TNFSF10 TNFRSF19 TNFRSF6B TMOD4 TNFRSF25 TMOD1 TNFRSF1B TMTC2 TNFRSF14 TMPRSS13 TNIP2 TMPRSS4 TNFRSF1A TNFSF4 TNFRSF10A TNNI2 TNFRSF9 TIPE2 TNK1 TMPRSS5 TMEM9B
Column: 813067.f1.pdf-144-TMEM9

Genes (69): TPH2 TPM2 TPPP2 TP53I11 TPX2 TPSG1 TP53I3 TOMM22 TOP1 TOMM34 TPR TPPP TOMM7 TOMM20 TOR2A TNRC6A TOMM40 TOR1AIP2 TP53BP2 TNRC6C TP53 TOMM40L TP53RK TOR1A CELF3 TRAF5 TRAF1 TOPORS TPSAB1 TRAF3IP3 IFT54 TOLLIP TOM1L1 TPBG TOM1 TPD52L3 TRABD TOX3 TPK1 TOR3A TP63 TRADD TRAF2 TOX4 TPRKB TOX2 TRAF3IP2 TP53TG5 TP53I13 TPH1 TOP2B TP53INP1 TPO TPCN2 TP53BP1 TOP1MT TOPBP1 TNS1 TPI1 TOM1L2 TP53TG3 TOP3B TPT1 TPD52L2 TRA TNXB TOB1 TPTE TNPO3
Column: 813067.f1.pdf-145-TNPO1

Genes (68): TRERF1 TREM2 TRAFD1 TRAF7 TRIM55 TRIM69 TRIB1 TRAK2 TRIM13 TRIM4 TRAPPC2L TRIM35 TRIM15 TRIM33 TRIM3 TRIM23 TRAPPC9 TRIM41 TRIM32 TRAPPC6A TRIM43 TRIM28 TRIM59 TRAIP TREM1 TRIM54 TRIM17 TRIM25 TRAPPC4 TRIM62 TRIM34 TRIM24 TRIM40 TRIM6 TRIM48 TRIM65 TRH TRAM1 TRAPPC6B TRIM52 TRAPPC3 TRIM2 TRDMT1 TRAPPC1 TRAM2 TRHR TREML2 TRAPPC2 TRIM10 TRIM26 TRIM63 TRIM39 TRIM49 TREH TREX2 TRIM5 TRIM22 TRIM45 TRIM38 TRIM44 TREML1 TRAM1L1 TRAK1 TRIM58 TRIM47 TRIM29 TRIM11 TRIB2
Column: 813067.f1.pdf-146-TRAF6

Genes (74): TRMT2A TRPV1 TSHZ2 TSC22D4 TRPM1 TSN TRPC4 TSEN2 TSC1 TRPM4 TRPT1 TSHZ1 TRPC4AP TSEN15 TRMT61A TRPV4 TSPAN11 TRO TRPM8 TRUB1 TRMT61B TSNARE1 TSC2 TSGA13 TRIP12 TRPC1 TRMT2B TSGA10 TRPC7 TRPS1 TSEN54 TSC22D3 TSPAN5 TRPA1 TRMT1 TSPAN4 TSPAN33 TRPV2 TRPV5 TROAP TRPM5 TRIM8 TSPAN1 TRMT6 TRIP11 TSFM TSPAN3 CEP41 TSPAN15 TSEN34 TRNT1 TRIP13 TSPAN18 TRIT1 TRPC3 TRIO TRIOBP TSPAN13 TSPAN17 PRSS58 TSHB TRMT11 TRMU TSPAN14 TSG101 TRPV6 TSNAX TRIP10 TRPM7 TSNAXIP1 TSLP TSPAN10 TRIP6 TRPM2
Column: 813067.f1.pdf-147-TRIM7

Genes (65): TSPYL6 TTC21A TTYH2 IFT56 TTPA TUBE1 ODAD4 TUBA3C GFUS TSPAN8 TTC6 CFAP70 TSR2 TSPAN9 TTLL13 TTF1 TTC3 TTYH1 IFT70A TTF2 TTC7B TTC19 TUBG1 TTC32 TUBB4B TSPO TUBB TTC5 TUBA4A TSPYL4 TUBB3 TTLL5 TTC27 TTR TUBA1A TTC4 TUBA3D TUBA1C TTC8 TTC39B TTK TSPYL2 TUBB6 TTC7A TTPAL TTC13 TUB TTC39A TSPYL5 TTLL6 TSPAN6 TTLL4 TTC29 TUBB2A TTC12 TTC21B TUBA1B SKIC3 TSPY2 TTC14 TTC38 TUBD1 TTC39C TTC28 TST
Column: 813067.f1.pdf-148-TSPAN5

Genes (68): TUFM TXN2 TUSC2 UAP1L1 UBA7 TULP3 TYW1 TYSND1 UBE2D3 TWF2 NME9 TXLNA TMX4 UBA6 UBE2C UBASH3B UAP1 UBE2G1 TYK2 TUBGCP6 TYRP1 UBD UBE2B TXN TXNDC17 TWF1 U2AF2 UBE2E2 TULP4 TULP1 TUT1 U2AF1 TYMP TXNRD2 UBE2D1 UBAP1 TWSG1 TXNDC11 TXLNB TUSC3 UBA3 TYW3 TYROBP ERP44 TUBGCP5 TWIST2 TUBGCP2 UBAC2 TUFT1 TYRO3 UBE2E3 TXNL4B U2AF1L4 UBASH3A TXNDC12 UBE2D4 TXNL1 UBA1 TULP2 TXNDC5 UBA5 POLR1F UBE2D2 UBC TMX3 TYMS NPRL2 UBAC1
Column: 813067.f1.pdf-149-TUBG2

Genes (71): UBE2M ULBP1 UHRF2 ULK3 UCP2 UBE2U UBTD1 UBR5 UFSP2 UBTD2 UBE2Q1 UBR4 UGT2B4 HAUS7 UBQLN1 UBL3 UBE2S UCHL1 UGP2 UGGT2 UBE2I UBXN2A UHMK1 UCN UBR2 UGT2B10 UFD1 UBLCP1 UCP3 UBL4A UBQLNL UCK2 UGCG ULBP3 UCK1 UBE4A UBR1 UGDH UBXN10 UCN2 UBQLN4 UBQLN3 UBE2L6 ULK1 UBL7 UCP1 UBR3 UGT1A6 UGT2B7 UBE3C UGT2A3 UFM1 UBE2J1 UBXN1 UIMC1 UBE3B UBXN4 UBE2L3 ULBP2 UEVLD UBE3A UGT2B11 UBOX5 ULK2 UBE2J2 UBXN8 UGT8 UBXN6 UCKL1 UBE2H BLTP3A
Column: 813067.f1.pdf-150-UBE2G2

Genes (66): UNC45A USP43 UNC45B USP15 UQCR11 USP40 UNC13C USP9X USHBP1 UNC119 USP25 UNC13D USP7 USP31 USP20 UNC119B UPF3B USP47 UQCC1 USP11 UNC5D USP54 UPK3A USP32 USP44 USP8 UNC13B USP6NL UNC93A UNC5CL USP5 UNC93B1 UPP1 USP45 UQCRC2 USP6 USP38 USP33 UQCRQ UROS UPK1B USP17L2 UNC5A USP18 USP35 USP48 USP37 URB1 USP16 USP27X UMPS URGCP USP46 USP24 UNC50 UPF1 USP42 UNKL PRSS55 USP9Y UPF3A UQCRC1 UQCRFS1 UNC5C UPB1 USP34
Column: 813067.f1.pdf-151-UMOD

Genes (69): VNN2 VN1R2 VMA21 VIPR2 DCAF1 VAV2 MAVS VPS37A VCAN VAX1 VAV3 VEZT UTP20 VCY UST VCAM1 VCL VN1R4 VPS25 VAPA VKORC1L1 VAC14 VASH1 VPREB3 VAMP5 VMO1 VPS13C VEPH1 VASN VPS29 VN1R1 VCPIP1 VAMP8 VDAC3 VIPR1 VPS13A UTRN VNN1 VPS13D VASP VGLL3 VHLL VARS2 VPS13B VGLL4 VGLL2 VEZF1 VKORC1 VEGFA VPS26B UTP3 VPS18 VAT1L VANGL1 VAMP4 UXS1 VCP VARS1 VCX3B VLDLR KDM6A VPS26A UTP15 VPS11 VGF VAV1 VAMP2 VGLL1 UTS2R
Column: 813067.f1.pdf-152-USPL1

Genes (69): WDR45 WDR55 WAS DCAF10 WASL WDR54 WBP2 VWF VPS4A WDR13 WDR6 VSTM2A VRK2 WARS1 WDR5 VWA5B2 POC1B VPS54 BUD23 VSIG2 VPS41 CFAP44 VWCE VWA1 VTI1B WDR47 SPDYE1 WDR24 WDR18 VRK3 VPS52 WASF1 WARS2 DYNC2I2 WDR59 WDFY2 WDR41 POC1A WDR33 WASF2 WDR1 VPS37C WBP4 WDR45B RCC1L DCAF8 WDR36 WDR35 VWA3A WDR20 DCAF12 DCAF12L1 WDR4 VPS45 VWA3B METTL27 VWC2 VSTM2L DYNC2I1 WDR26 VWA5A WDFY1 WBP2NL WBP1 VSIG4 WDR25 VPS72 VSTM1 WBP11
Column: 813067.f1.pdf-153-VPS37B

Genes (65): GET1 DAW1 WNT3A WNT2 WFDC3 WNT6 WNT5B WDR64 WNT9A WNK2 WNK1 WWP2 WNT4 WNT5A WFS1 WFDC12 XAB2 CCN4 WDTC1 WRN WEE1 WRNIP1 WNT1 WIPF1 WDR90 XAGE3 WWP1 DNAI4 WDR82 WNK4 CCN5 WIPI1 WFDC2 WDR70 WFDC10B NSD2 WWC3 WNK3 WNT8A CFAP251 WNT16 WDR7 WWOX WNT10A WDR75 WIPF2 WSB2 WFDC1 WNT3 WSB1 WDSUB1 WFDC6 WNT9B WDR77 DNAAF10 WDR74 WNT11 WDR76 WDR73 WWTR1 DCAF7 WDR62 WDR89 CCN6 WNT7B
Column: 813067.f1.pdf-154-WDR61

Genes (69): YARS1 XYLT2 ZAN ZBTB38 YBX1 ZBTB24 XPO1 XRCC5 ZBTB2 XPA YIPF1 YKT6 XRN1 YIF1A XIRP2 XKR3 YIF1B ZBTB22 ZBTB26 XPR1 ZBTB11 YIPF5 ZBTB3 ZBTB25 XPC YEATS4 YPEL1 YAP1 XK ZBTB32 MAP3K20 XRCC1 YPEL3 YTHDC2 YTHDF1 ZACN YWHAH YME1L1 XRCC3 ZBTB37 YY1AP1 ZBP1 ZAP70 ZBED2 ZBTB10 YWHAQ ZBTB20 XIAP YIPF2 YEATS2 YLPM1 YPEL4 XCL2 ZBTB33 ZBED1 ZBED4 XG XRCC6 ZBED5 YBX2 ATP23 PTGR3 ZBTB1 XCL1 YTHDF2 ZBTB17 YPEL5 XYLT1 YIPF6
Column: 813067.f1.pdf-155-XAGE5

Genes (72): ZFP28 ZC3HAV1L ZFHX3 ZFP36L1 ZFYVE1 ZFAND3 ZDHHC11 ZFHX4 TUT7 TUT4 ZEB2 ZDHHC5 ZBTB5 ZC4H2 ZBTB8A ZC3H7A ZCCHC2 ZDHHC6 ZCCHC24 ZDHHC9 ZC3H18 ZFAND6 ZC3H11A ZBTB40 ZDHHC1 ZDHHC14 ZFAND2B ZFR ZFC3H1 ZFAND2A ZFPM1 ZDHHC23 ZDHHC17 ZFPL1 ZFPM2 ZNF106 ZFP82 ZC3H3 ZC3H4 ZBTB43 ZCCHC14 ZFY ZFP91 ZNF112 ZDHHC20 ZCCHC3 ZCCHC7 ZER1 ZBTB44 ZBTB48 ZDHHC3 ZFX ZDHHC7 ZFYVE16 ZFP64 ZDHHC2 ZFP1 ZC3H13 ZFAND5 ZFP37 ZBTB42 ZDHHC18 ZC3H8 ZCRB1 ZBTB7A ZC3H14 ZEB1 ZFP62 ZDHHC12 ZCCHC8 ZDHHC21 ZBTB7B
Column: 813067.f1.pdf-156-ZBTB4

Genes (70): ZFYVE9 ZNF12 ZNF148 ZMYM3 ZNF197 ZMAT1 ZMYND10 ZNF155 ZNF205 ZKSCAN1 ZGPAT ZNF160 ZKSCAN7 ZIC5 ZNF143 ZNF10 ZMAT4 ZNF146 ZMYM6 ZNF184 ZNF138 ZFYVE27 ZNF20 ZNF185 ZNF133 RBSN ZNF141 ZNF180 ZNF16 ZNF136 ZMYM1 ZNF124 ZMYM5 ZKSCAN5 ZMYM2 ZMYM4 ZNF135 ZMAT5 ZNF18 ZMAT2 ZMYND8 ZNF195 ZNF19 ZNF140 ZNF14 ZNF202 ZKSCAN4 ZNF107 ZNF200 ZBTB35 ZNF134 ZMAT3 ZFYVE21 ZMIZ1 ZNF117 ZMYND19 ZNF174 ZSCAN26 ZNF177 ZMYND15 ZNF181 ZKSCAN3 ZNF189 ZIC3 ZMIZ2 ZSCAN9 ZNF175 ZIC4 ZIC1 ZNF121
Column: 813067.f1.pdf-157-ZFYVE19

Genes (71): ZNF341 ZNF347 ZNF300 ZNF280A ZNF22 ZNF268 ZNF219 ZNF256 ZNF229 ZNF304 ZNF232 ZPR1 ZNF334 ZNF234 ZNF296 ZNF257 ZNF318 ZNF329 ZNF254 NOAZFP ZNF280B ZNF335 ZNF223 ZNF280D ZNF275 ZNF214 ZNF263 ZNF26 ZNF366 ZNF227 ZNF276 ZNF222 ZNF239 ZNF221 ZNF213 ZNF382 ZBTB21 ZNF225 ZNF354B ZNF230 ZNF266 ZNF25 ZNF326 ZNF226 ZNF224 ZNF319 ZNF365 ZNF358 ZNF277 ZNF215 ZNF273 ZNF284 ZNF211 ZNF24 ZNF302 ZNF32 ZNF350 ZNF337 ZNF346 ZNF236 ZNF253 ZNF281 ZNF283 ZNF343 ZNF354A ZNF217 ZNF345 ZNF35 ZNF320 ZNF23 ZNF362
Column: 813067.f1.pdf-158-ZNF208

Genes (70): ZNF492 ZNF45 ZNF436 ZNF442 ZNF43 ZSCAN25 ZNF461 ZSCAN32 ZNF524 ZNF514 ZNF433 ZNF512B ZNF431 ZNF396 ZNF513 ZNF429 ZNF395 ZNF454 ZNF420 ZNF486 ZNF397 ZNF443 ZNF407 ZNF44 ZNF497 ZNF516 ZSCAN30 ZNF391 ZNF512 ZNF394 ZNF417 ZNF493 ZNF423 ZNF451 ZNF496 ZNF425 ZNF449 ZNF445 ZNF467 ZNF501 ZNF414 ZNF41 ZNF488 ZNF415 ZNF426 ZNF510 ZNF404 ZNF441 ZNF446 ZNF410 ZNF385A ZNF418 ZNF419 ZNF430 ZNF521 ZNF385B ZNF527 ZNF507 ZNF398 ZNF511 ZNF491 ZNF519 ZNF48 ZNF438 ZNF462 ZNF490 ZNF440 ZNF480 ZNF506 ZNF526
Column: 813067.f1.pdf-159-ZNF384

Genes (71): ZNF610 ZNF600 ZNF567 ZNF578 ZNF608 ZNF587 ZNF592 ZNF639 ZNF547 ZNF584 ZNF597 ZNF558 ZNF579 ZNF565 ZNF552 ZNF626 ZNF641 ZNF618 ZNF627 ZNF583 ZNF613 ZNF529 ZNF623 ZNF577 ZNF638 ZNF563 ZNF616 ZNF644 ZNF589 ZNF554 ZNF625 ZNF598 ZNF652 ZNF571 ZFP69B ZNF606 ZNF532 ZNF582 ZNF562 ZNF614 ZNF557 ZNF596 ZNF561 ZNF57 ZNF556 ZNF549 ZNF580 ZNF548 ZNF546 ZNF649 ZNF611 ZNF607 ZNF544 ZNF550 ZNF536 ZNF574 ZNF594 ZNF595 ZNF624 ZNF622 ZNF593 ZNF615 ZNF581 ZNF573 ZNF646 ZNF559 ZNF629 ZNF555 ZNF564 ZNF560 ZNF585B
Column: 813067.f1.pdf-160-ZNF529

Genes (71): ZNF7 ZNF8 ZNHIT3 ZNF777 ZNF687 ZNF821 ZNF700 ZNF677 ZNF780A ZNF710 ZNF841 ZNF92 ZNF654 ZNRF3 ZNF816 ZPBP2 ZNF737 ZNF655 ZNF787 ZNF691 ZNF711 ZNF665 ZNF830 ZNF800 ZNF682 ZNF80 KRABD4 ZNF775 ZNF670 ZNF681 ZNF701 ZNF823 ZNF768 ZNF791 ZNF703 ZNF714 ZNF862 ZNF99 ZNF83 ZNF671 ZNF790 ZNF675 ZNF692 ZNF763 ZNF792 ZNF74 ZNF664 ZNF746 ZNF684 ZNRF2 ZNF776 ZNF706 ZNF84 ZNF75A ZNHIT6 ZNF71 ZP3 ZNF668 ZNF839 ZNF718 ZNF678 ZNF707 ZNF680 ZNF765 ZNF667 ZNF91 ZNF85 ZNF696 ZNF76 POLR1H ZP1
Column: 813067.f1.pdf-161-ZNF653

Genes (15): ZZEF1 ZSWIM7 ZSCAN21 ZRANB2 ZSCAN2 ZSCAN20 ZRANB3 ZWILCH ZZZ3 ZYX ZSWIM1 ZRSR2 ZSCAN16 ZSCAN29 ZSCAN10
Column: 813067.f1.pdf-162-ZRANB1

Genes (9): GAPDH ACOT7 TOMM40 MAP1S TONSL GNB2 PKMYT1 GNAI2 CCDC124
Column: CMMM2014-813067.pdf-13-TGM2

Genes (8): PICK1 PCBP3 RANGAP1 DUSP7 SLC25A1 MAF1 EIF5A ZNF598
Column: CMMM2014-813067.pdf-13-RAB42

Genes (5): POU2F1 ZNF112 STK36 TTC19 TMC5
Column: CMMM2014-813067.pdf-13-IQCK

Genes (5): ANAPC4 NTN4 XBP1 ABAT THSD4
Column: CMMM2014-813067.pdf-13-TBC1D9

Paper: PMC3930188 (part 3 of 3)
